Paper: PMC4632883
Source: Rummagene, which extracts columns of genes from supplementary tables. Genes are given as human symbols even where the study used another organism, and not in the table's order.

Column: cm-88-278.nxml--Gene
Caption: Some of the genes involved in tumorigenesis, which are targeted in commercially available sequencing kitsABL1APCATMBARD1BRAFBRCA1BRCA2BRIP1CDH1CHEK2CTNNB1EPCAMERBB2FGFR1HRASJAK2KRASMLH1MRE11AMSH2MSH3MSH6MUTYHNRASNBNPALB2PIK3CAPTENRAD50RAD51CSMAD4SRCSTK11TP53
Genes (34): ABL1, APC, ATM, BARD1, BRAF, BRCA1, BRCA2, BRIP1, CDH1, CHEK2, CTNNB1, EPCAM, ERBB2, FGFR1, HRAS, JAK2, KRAS, MLH1, MRE11, MSH2, MSH3, MSH6, MUTYH, NBN, NRAS, PALB2, PIK3CA, PTEN, RAD50, RAD51C, SMAD4, SRC, STK11, TP53
